Source: Rummagene, which extracts columns of genes from supplementary tables. Genes are given as human symbols even where the study used another organism, and not in the table's order.

Genes (1134): DNA2 MRPL54 EFHD1 MRPS11 MSRA COA5 ATP5F1C ATP5IF1 RPUSD4 CYC1 THEM4 NOA1 ACLY CYP11A1 SLC25A27 BNIP3 DHRS2 SFXN4 DMPK SLC25A3 PTRH1 ALAS2 CMC2 CCDC127 NLN MFN2 MT-CYB PPIF LIAS MT-ND1 FXN TST MCAT NDUFB7 ADCY10 CHCHD5 NDUFS3 BCKDK TIMM8B MRPL13 D2HGDH ACSF3 TIMM17B PGS1 MPV17 MRPL1 CAT PRELID3A PET117 FMC1 SDSL GLYCTK MT-CO2 POLG2 MRPL46 ALKBH1 ARMC10 PYURF TMEM14C GSR TFB1M MICOS10 NDUFB11 DNAJC11 PLD6 FDX1 SLC25A44 GSTZ1 GLS2 MCCC2 COQ6 SLC25A40 NDUFV1 GTPBP6 TOMM20L CYP24A1 NDUFAF5 GTPBP3 MECR ADHFE1 OXCT1 PUSL1 MFN1 MRPL52 EXOG IARS2 MRPL23 MRPL34 ABAT FKBP10 MRPL33 MRPL17 GPAM BCL2L10 UQCRB TIMM44 PTGR3 MRPS26 TOMM20 NDUFB1 ATP5MF-PTCD1 SLC25A4 SLC25A14 SMIM8 PDSS2 QRSL1 HSCB PRDX3 TDRKH TMEM143 COX7C NDUFV2 TIMM10B RMDN1 FOXRED1 MT-ND6 BAX MPV17L PTGES2 LACTB2 PYCR1 ACAD10 GARS1 COQ7 HAO2 GLOD4 BCL2A1 TRIAP1 NIT1 COX18 WARS2 ARG2 COA1 AGXT2 NDUFAF4 MRS2 MTERF3 FARS2 PCBD2 OGG1 SDHB MRPS17 SCP2 NT5DC3 HEMK1 RIDA TSTD1 MRPL37 PLSCR3 UNG ACSS3 COASY UCP1 MTARC2 ATP5MG GRPEL1 MTO1 IMMP2L MRPS5 PDSS1 SARDH CMC4 NTHL1 COX6A1 DHX30 ACACB SLC25A6 GTPBP10 ETHE1 NME3 IDE ABHD10 THEM5 FECH SLC25A15 NDUFA5 SLC25A53 MARS2 TMEM177 MTERF1 PEX11B COX10 NDUFB9 MTPAP MTFP1 PDK3 MOCS1 C2orf69 SLC25A47 MTG1 MRPL15 MLYCD MCRIP2 METTL15 ISCU NLRX1 ECI2 BPHL COQ4 CBR3 MRPS23 UQCC2 TOMM70 RSAD1 MAVS NIF3L1 AKAP10 PDHA2 GDAP1 LIG3 PHB1 NUDT19 MRPS14 MRPL4 CYP27A1 MRPL3 NDUFA13 ATAD3A RAB24 OSGEPL1 PDK1 USP30 DNM1L PDHX CYB5B COX4I2 SEPTIN4 SCO1 UQCRQ NDUFC1 MTRFR MTCH2 MCCD1 LYPLAL1 MYO19 DUS2 ALDH7A1 SPIRE1 ABCD2 AGPAT4 NIPSNAP3B SLC25A22 GPAT2 CRAT MSRB3 SERHL2 COX4I1 ETFBKMT AIFM1 DMGDH LYRM7 DIABLO COQ10A GATC PMPCA RECQL4 CHCHD6 IDH3A PGAM5 ISCA2 NDUFA11 ANGEL2 FDX2 CKMT2 HIBCH MT-CO3 CPT2 COX15 ARMCX1 HPDL COQ2 PRODH2 SLC25A51 FKBP8 TMLHE NIT2 SLC25A12 COX7B2 MT-ND4L TRMT5 OGDH ABCD3 PRSS35 MRM2 MRPL30 STYXL1 MRPS30 COX7B PET100 NDUFAF3 MTFMT FDXR DARS2 DGLUCY NDUFA2 TXNRD2 ALDH4A1 NDUFAF6 COQ10B ADCK1 PNPLA8 GLDC ALDH5A1 NSUN4 BCS1L PPOX TARS2 UQCRC1 PREPL APEX1 SPRYD4 TMEM11 DDX28 DNAJA3 ELAC2 MMUT CASP8 STOM ACSF2 SDHAF1 DNAJC15 KGD4 FPGS NEU4 ACSM5 MTX1 L2HGDH SQOR DTYMK RPUSD3 LYRM2 CRY1 CSKMT SLC25A20 KMO FDPS GUK1 DHRS4 TIMM29 TIMM50 CPT1A CARS2 RFK PDK4 HARS2 TIMM22 MRPL35 COMTD1 MRPS6 COQ9 DNAJC30 TIMM13 VDAC3 PRXL2A NFU1 MRPL24 ABCA9 MICU2 MTHFD2 ARMCX2 SLC25A18 NMNAT3 SLC8B1 LRPPRC FHIT CA5A COMT SLC25A1 HTATIP2 COX7A1 LYRM9 OXLD1 NARS2 MIPEP ATP5F1E ABCB10 BBC3 PPA2 SFXN2 MGST1 MMADHC SDHA RAB5IF REXO2 TRMU COX6C TMEM70 SERAC1 HMGCS2 ACADSB CPOX CLPB MCUR1 MRPL28 HSPA9 TOMM34 CASP3 PCCB TOP1MT PDK2 MRPL27 ECHDC1 AARS2 SLC25A36 CYP11B2 BOK ACADS ECHDC3 FIS1 POLDIP2 NDUFA6 ERAL1 BCKDHB PRELID1 GLUD1 APOOL CLYBL DNAJC28 CISD1 ALDH9A1 IVD TRAP1 COX5A NDUFA10 TIMMDC1 C1QBP PMPCB ACSL6 SARS2 ETFRF1 ASPNAT ALAS1 HINT2 UQCC3 ACAD11 AK2 SLC25A24 SFXN5 TIMM10 MALSU1 TMEM126B OSBPL1A MT-ND3 TCAIM RTN4IP1 NME4 BOLA3 ATP5MF YME1L1 NUDT2 COQ5 ALDH18A1 OGDHL MRPL11 MT-CO1 ATP5PF TOP3A CHCHD2 GATB OPA3 MRPL18 GLUD2 SLC25A33 SNAP29 SUGCT PTRH2 SMIM20 MRPL2 ABCB6 SPG7 VDAC1 NUDT8 APOO LYRM1 ACSM3 QDPR COX5B RNASEH1 PDP2 NDUFB6 ECHDC2 AK3 HSD17B8 PDE2A GPT2 CHCHD10 SLC25A48 SLC25A35 ACSM2B ATP5F1D NDUFS7 MRPL19 TWNK BCO2 C5orf63 RDH14 MRPL44 AGPAT5 COX20 TTC19 NDUFS4 DLAT MACROD1 ATPAF1 HTD2 FASTKD3 KYAT3 DHODH COX8A NUDT9 THG1L SLC25A21 BCL2L11 ALDH6A1 CYP11B1 ACACA VDAC2 ATPSCKMT MRPS25 SLC25A45 ECH1 SUCLG1 SLC25A41 MRPS15 PRELID3B BCL2L2 KARS1 NOCT ACSL1 NT5M TRMT2B DMAC1 GADD45GIP1 THNSL1 FASTKD4 NDUFC2 FAM162A SPR BCL2 PXMP2 MRPL14 UQCRH LYRM4 SLIRP TUFM MRPS24 PNPT1 MTRF1 MRPL16 MRPL47 LARS2 AK4 COX19 ACOT2 SPHK2 MRPL10 TOMM40L ACADL MPC1L SLC25A28 SDHAF2 COXFA4 NSUN2 GRPEL2 IDI1 SLC25A25 CISD3 TIMM23 NUDT5 SDHAF4 TK2 NDUFB5 PINK1 MRPL20 MUL1 HEBP1 SIRT3 HSDL1 ATP5MC1 MRPL42 CCDC90B CDK5RAP1 IMMP1L NNT ACOT11 C15orf61 ARMCX6 SLC30A9 UCP2 HOGA1 NIPSNAP2 SAMM50 SLC25A16 ADCK5 SLC25A11 GCDH LETM1 MIEF2 ROMO1 MTIF2 TSFM UQCR11 PARL VPS13D PC PXMP4 SDHD COX11 GHITM SPATA19 NFS1 ABHD11 ACOT9 FTMT MRPL38 LAP3 SFXN3 PDP1 STARD7 NIPSNAP1 SLC25A31 NAXD MTFR1 AKR7A2 ATAD3B MTCH1 ACADVL SLC25A52 PCK2 TIMM21 MCU MRPL50 NAXE VARS2 DBT LETMD1 BCKDHA MRPS34 DHRS1 LONP1 MMAB ME3 MIGA2 NUDT13 TMEM65 PHB2 HCCS QTRT1 MRPS10 ATP5ME HADH MRPL39 CLPX C6orf136 ADCK2 MT-ND4 TOMM40 FAM185A MRPL40 MTERF2 TSTD3P ME2 PRDX2 CRYZ NDUFB2 SCO2 AASS CPS1 SUCLG2 RMDN3 OXSM AFG1L AIFM3 GATD3 MAOA GLRX2 SUOX BAD COQ8B UQCR10 PANK2 NDUFB8 CEP89 ETFDH ALDH1L2 CHCHD1 MFF PLPBP GLRX5 MTIF3 TRNT1 NRDC IBA57 HSD17B4 MRPS12 SLC25A30 PISD MRPL48 GPX4 AKAP1 MAOB AIFM2 PAM16 STOML2 TXN2 PRORP SLC25A10 COX7A2 COA6 FASTKD5 SPATA20 TOMM22 OTC HIGD2A FAHD2A DCXR MRPS18C OMA1 OXNAD1 MRPS28 TSPO TFB2M MT-ATP6 PHYH ACSS1 EXD2 TOMM5 AHCYL1 MT-ATP8 TOMM7 DUT AGK ABCB8 MPST COA3 AUH DLST SSBP1 SLC25A37 ANTKMT UQCC1 HIBADH PARK7 ACCS CMPK2 SLC25A46 ACSM4 MICU1 ATP23 POLG NDUFS1 TMEM205 CLPP AFG3L2 NDUFB10 DELE1 ACOD1 MRPL45 MCL1 FTH1 ABCB7 SDHAF3 HAGH MRPL21 CROT CMC1 SLC25A29 METTL17 TMEM126A SLC25A42 PABPC5 NDUFA9 SDR39U1 MUTYH COA4 ACSM2A TIMM17A DGUOK METTL8 PPM1K SLC25A39 NME6 EARS2 FLAD1 MRPL58 MIGA1 MRPS21 MRPS22 CYCS GRHPR TFAM TIMM8A ALKBH7 CKMT1B AURKAIP1 NADK2 ACP6 YBEY MRPL22 MCUB ATPAF2 NDUFA12 NGRN MGST3 RHOT2 MT-ND5 NSUN3 SYNJ2BP COX6B1 COX17 NUDT6 MRPL41 LIPT2 SETD9 MRPL12 HIGD1A TACO1 ECHS1 MISO1 OXA1L CYP27B1 SLC25A34 SLC25A19 SLC25A13 LETM2 RPIA ATP5PO MRPL51 ETFA MRRF GFM2 PNPO MTX2 ATP5MC2 MIMS2 SLC25A38 CBR4 ATP5MJ SLC25A32 MRPS7 RBFA BDH1 GLS COX7A2L HMGCL HINT1 GSTK1 MTRF1L NDUFA3 AMACR MTG2 NDUFAF7 CHCHD7 ATP5MC3 MRPS18B METTL5 GPX1 MTARC1 PUS1 ACAD8 BID ALDH1B1 NUBPL EPHX2 IDH3G TXNRD1 RDH13 ATP5F1B DNLZ TEFM HDHD5 MRPS2 BCL2L1 DECR1 ALDH1L1 ATP5PD BCL2L13 FBXL4 ARL2 OXR1 TRIT1 NBR1 MCEE AMT BIK POLB NDUFAB1 RCC1L MIX23 AGXT SDHC FASTKD1 ABCD1 SLC25A43 ACAD9 CCDC51 NDUFS2 YRDC OPA1 MRPS27 TRMT61B POLRMT SLC25A5 ECI1 ECSIT AKR1B10 NDUFAF1 SHMT2 DMAC2L METTL4 PTCD1 UQCC4 GFER GOLPH3 ALDH2 UQCRC2 CPT1B ACO2 PRODH ACSM1 ISOC2 ACOT7 LYPLA1 SMDT1 PMAIP1 MPC2 GOT2 MRPL43 MICOS13 PTPMT1 C8orf82 MGARP MT-ND2 CRLS1 COX14 CKMT1A MPV17L2 FASN DNAJC4 SOD2 PRDX6 NDUFA7 HDHD3 MAIP1 CHCHD4 FUNDC1 HSD17B10 MRM1 MTHFS PARS2 PDHB CYB5R3 MRPL49 MTHFD2L PIF1 HSDL2 LIPT1 COX8C DBI RHOT1 MPC1 COX6A2 AADAT COX16 METAP1D TOMM6 GLYAT TRMT10C HSPE1 IMMT GPD2 ARF5 BAK1 COXFA4L3 CA5B PDF GRSF1 NDUFS5 ARMCX3 HSPD1 COQ8A NDUFV3 PRKN DLD CS FASTKD2 MIEF1 MRPS9 PCCA SPTLC2 EHHADH TRMT1 SOD1 RTL10 LDHB DNAJC19 PNKD MARCHF5 SIRT4 MICU3 BNIP3L TIMM9 ENDOG FUNDC2 HADHA SLC25A23 MIMS1 SUPV3L1 MTRES1 PRDX5 MRPS33 NDUFB4 SURF1 VWA8 FASTK GFM1 NDUFS8 OXCT2 NDUFS6 SPHKAP COA7 SLC25A26 COA8 POLQ ACAA1 PICK1 ATP5MK PPTC7 MRPS18A AGMAT MRPL53 IFI27 OCIAD2 MCCC1 MTFR1L FAHD1 SUCLA2 LDHD LDHAL6B ATAD1 PITRM1 DHTKD1 GCAT OCIAD1 UQCRFS1 PRKACA HTRA2 DMAC2 DAP3 LACTB STX17 PLGRKT IDH3B TMEM186 IDH2 PRIMPOL BOLA1 YARS2 CHCHD3 DHRS7B MSRB2 DCAKD CHDH MRPS31 MYG1 GCSH ACAA2 MTHFD1L NIPSNAP3A CHPT1 STAR MRPL57 NT5DC2 PRELID2 COX6B2 PDPR ATP5F1A PDE12 MMAA NDUFAF8 GUF1 NDUFAF2 MDH2 BLOC1S1 ATP5PB ACAT1 MRPL9 SFXN1 ETFB NDUFA1 RMND1 PIGBOS1 ISCA1 UCP3 MRPL55 PYCR2 MTX3 MTFR2 PAICS TRUB2 FABP1 HADHB MRPS16 MRPL32 ACADM COQ3 SND1 GATM BCAT2 SELENOO PTCD2 RARS2 PTCD3 SIRT5 FH NDUFB3 MRPL36 CASP9 CPT1C XPNPEP3 MRPS35 NAGS TIMCC TAMM41 MGME1 HINT3 MRM3 MTERF4 ACOT13 OAT PRDX4 ALDH3A2 PDHA1 NDUFA8
Column: 432_2023_5393_MOESM6_ESM.xlsx-Table1-Table1_Mitopathway_gene
Caption: Supplementary file6 (XLSX 905 KB)

Genes (272): ACADVL IDI1 ALDH9A1 SPRYD4 SLC25A11 STX17 GPX1 LRPPRC ATP5F1D ACAA2 AGXT2 NME4 ETFB SLC25A39 PREPL CARS2 ATP5F1E ECI2 HSD17B4 MTFR1 MSRA PNKD SAMM50 FTH1 SDHC COX19 AFG1L SPIRE1 NDUFA13 TXN2 HDHD3 MRPL23 CRAT IVD MTHFD1L HIGD2A RIDA MTFP1 SLC30A9 MRPS2 DNAJA3 PDF BAD ATP5MF GCSH SDHA MRPS18B SURF1 AGMAT PCK2 PUSL1 IBA57 BPHL TMEM177 GATM SLC25A15 PET100 HIBCH FASTKD5 MCRIP2 MRPS23 COX5A ALDH3A2 FABP1 ISOC2 CAT COX6B1 ECSIT GFM2 MRPL4 ATP5IF1 OCIAD2 SFXN2 ACSM2B MACROD1 VPS13D HINT2 CHCHD10 CBR3 COQ9 HAGH PUS1 NDUFS1 MRPS7 HADHB UCP2 NFS1 BAX ACSM2A HSDL2 DGUOK MRPL50 APOOL GRHPR SPTLC2 LYRM7 SLC25A4 ECI1 SDHB BLOC1S1 DLAT SLC25A10 ATP5F1A AKR7A2 TSTD1 COXFA4 NNT SLC8B1 POLDIP2 NDUFA11 ACAA1 ACADL OXCT1 MIEF1 PMAIP1 MPV17L2 SLC25A42 SPR NIT2 MRM3 MSRB3 CPT1A FKBP10 MPST NME3 FAHD1 ETFDH ACADSB ALDH1L1 HADHA TST MPC2 TRMT61B NDUFAF8 SUCLA2 SLC25A1 MRPS15 ACO2 GLYAT ACOT7 ALDH4A1 OGDH ACAD11 PNPLA8 TTC19 SUCLG1 DMGDH FKBP8 ACLY SLC25A44 MRPL49 MRPL55 AGXT STYXL1 MRPL24 NDUFA3 CA5B ACOT2 GPX4 HINT3 COX6B2 ABCB6 TIMM10B DLD SFXN1 ACSL1 ALKBH7 DNAJC30 COX6A1 VWA8 BID SDHD ECHDC3 CRYZ TACO1 CPT1C ABCB10 PHYH MTHFS NIPSNAP1 ETFA HAO2 DLST GUK1 MRPL44 MAIP1 COX8A MDH2 ACADM FBXL4 EHHADH PINK1 YME1L1 ECH1 MMAB ARF5 MRPL17 PYCR1 SLC25A30 COX11 PDK2 NIT1 TIMM22 FDX2 GADD45GIP1 SLC25A13 SYNJ2BP MCAT IDH3A MGST3 MTHFD2 AIFM1 PRODH2 HMGCL GLUD2 MTRFR TRAP1 COA4 NUBPL BCL2A1 PCCA MICU1 ATP5ME TSPO MRPL12 QDPR MRPS12 ABCD3 ATP5MC2 GPAM CLPX PDE12 NDUFV1 COX6C MRPS34 TMLHE DNAJC11 MRPL40 ALDH1B1 DNAJC4 OPA3 AK4 PTGES2 ALDH5A1 CISD3 NDUFAF3 DHRS4 DBT BCL2 ACADS EPHX2 NBR1 ROMO1 EARS2 OSBPL1A PXMP2 COMT ALDH6A1 HMGCS2 PDSS2 CPT2 AUH ACOT9 ARMCX3 BIK MGST1 OXLD1 ACAT1 ECHS1 MPV17 AFG3L2 NUDT8
Column: 432_2023_5393_MOESM6_ESM.xlsx-Table2-Table2_Boruta_algorithm_selected_genes; 432_2023_5393_MOESM6_ESM.xlsx-Table8-Table8_HR_value_of_the_gene_calculated_by_iterative_lasso_algorithm
Caption: Supplementary file6 (XLSX 905 KB)

Genes (8): CD274 CD247 TLR9 CTLA4 TNFRSF4 TNFRSF9 PDCD1 PDCD1LG2
Column: 432_2023_5393_MOESM6_ESM.xlsx-Table6-Table6_Immune_checkpoint_gene_expression_data
Caption: Supplementary file6 (XLSX 905 KB)

Paper: PMC10657316
